Paper: PMC11770682
Source: Rummagene, which extracts columns of genes from supplementary tables. Genes are given as human symbols even where the study used another organism, and not in the table's order.

Column: fnmol-17-1504424.nxml-Table_2-Unnamed_0
Genes (52): ABHD12 ACBD5 B3GNT4 BPIFA3 C10orf53 CARHSP1 CAST CENPX CEP85L CYB561 CYLD DDX25 DLGAP4 FILIP1L FRMD6 GEMIN8 GID8 GSDMB HEY1 HMBOX1 HPS4 MARF1 MATCAP1 MEF2D MLPH NF1 NSD2 NUPR1 PIWIL2 PPP4R1 PRKCH PRMT2 REL RPGRIP1L RUFY2 SLC16A3 SLC5A10 SMIM8 ST3GAL5 STK26 SUMF2 SYPL2 TCF7L2 TGFB1I1 TLK2 TMEM80 TPK1 TRAPPC5 TTYH2 ZDHHC3 ZNF205 ZNF565

Column: fnmol-17-1504424.nxml-Table_2-Unnamed_1
Genes (5): DDX60L DLGAP4 SLC12A6 SLC35A2 ST8SIA2

Column: fnmol-17-1504424.nxml-Table_2-Database
Genes (91): AGPAT4 AHI1 AKR1D1 ALKBH5 AMMECR1 ANKRD13B ANXA7 ARFGEF1 ARRDC3 ATP6V0B BCL11A BICD2 BTRC CDH13 CLIC5 CRISPLD2 DAB2IP DDIT4 DPY19L3 DUSP4 EBF3 EIF4G3 ELAC1 ELOVL6 EMILIN3 EP300 ESR1 FAM161A FAM222B FAM3D FBXW7 FMO5 FUT9 GID8 GRIN2A HECA HMGXB4 IGDCC4 KCNAB2 KCNIP2 KIRREL1 KIRREL3 KLLN KRTAP4-12 LAMC1 LRP2 MOGAT3 NCAPG NCAPG2 NET1 NHSL3 NKX3-1 NR2C2 NRXN3 OAZ1 OXR1 PDSS1 PHC3 PIAS2 PIK3C2B PSMA5 PTPRJ RAB10 RCOR1 RGS7 RNF6 S1PR2 SAR1A SEC63 SH3BP4 SIKE1 SLAMF7 SLC12A6 SLC35A2 SMCP SPAG9 ST3GAL1 SUMF1 TAF9B TENM2 TIPARP TMEM33 UQCC3 WASL YTHDF1 ZBTB3 ZC3H6 ZFX ZNF124 ZNF385B ZNF850

Column: fnmol-17-1504424.nxml-Table_2-Unnamed_4
Genes (87): ABI1 ACBD7 AGBL5 AIPL1 AP2B1 APOC2 ARGFX ARHGAP5 ATP2B3 ATP6V1C2 ATP7B ATXN7 BAALC BRD4 C18orf32 CALML4 CBFA2T2 CELF2 CENPP COA7 CRELD1 DCAF4L1 DCUN1D2 DGKK ENAH FAM131B FAM13A FER1L6 FOXL2NB GABRB3 GLIS3 GLUL GPR179 GRIK3 HEY1 HMGXB4 IRGQ KCNIP1 KCNMA1 KDM2A KIAA1755 KLK4 KREMEN1 LDLRAD2 LUC7L3 MAT2A METTL17 MITF MPZL3 MYCL NAA30 NEFM NKAIN2 NPAS3 NPNT PAQR3 PCARE PEG10 PKP1 PODXL PRAMEF6 PRLR RAB37 RAB3IP RAP1B RBFOX2 SC5D SCN3B SCNN1G SGSM1 SH3PXD2B SHE SIRPA SLC11A1 SLC4A8 SLC7A2 STS TMCC1 TNRC6B TSPAN17 TYRO3 TYW5 UACA VPS26A WDR33 ZNF765 ZNF766

Column: fnmol-17-1504424.nxml-Table_2-Unnamed_5
Genes (8): C17orf58 CDC42SE2 CEP44 MINDY2 PPP4R1 SLAIN1 TENT4B TMEM80

Column: fnmol-17-1504424.nxml-Table_3-Database
Genes (21): ALKBH5 BCL11A BTG2 CALN1 DAB2IP GDNF GRM5 MANF MAPK8 NEGR1 NEUROG2 NF2 NFASC NPAS3 NSMF NTM PHF8 RELA RELB TAF9B TPM3

Column: fnmol-17-1504424.nxml-Table_3-Unnamed_7
Genes (31): ANXA7 ARFGEF1 BICD2 CALN1 KIRREL1 KIRREL3 LRRTM3 MANF MAPK8 NAV3 NCALD NDEL1 NEGR1 NET1 NETO1 NEUROD1 NEUROD4 NF2 NFASC NPAS3 NRP1 NSMF NTM NTRK2 PACSIN1 PHF8 PIK3C2B RCOR1 RCOR2 TAF9B TPM3
